Paper: PMC5949212
Gene lists read by software from the paper's tables and supplementary files (Rummagene). Names were converted to human gene symbols, whatever the organism studied; row order is not kept.

Column: 41375_2018_32_MOESM5_ESM.xlsx-Identified_Mutations-Gene
Caption: 25 genes frequently mutated in AML in 27 cases of our cohort (Data File **S4**)  Data Set 4
Genes (14): ASXL1 CEBPA DNMT3A EZH2 FLT3 GATA2 IDH1 IDH2 NPM1 NRAS RUNX1 STAG2 TET2 ZRSR2
